Paper: PMC12538189
Source: Rummagene, which extracts columns of genes from supplementary tables. Genes are given as human symbols even where the study used another organism, and not in the table's order.

Column: S0924933825101041sup001.xlsx-Supplementary_Table_6-Supplementary_Table_8_Association_analyses_between_psychotropic_agents_use_and_immune_markers
Genes (25): PARK7, GFAP, MPO, ENO2, CXCL16, ICAM1, DKK1, BDNF, A2M, CHI3L1, S100B, PTX3, SELP, IGFBP4, ALCAM, DEFB1, CDH2, MADCAM1, CCL5, TNFRSF11B, F11R, IL18, TNFSF13B, SERPINA3, MIF
